Source: Rummagene, which extracts columns of genes from supplementary tables. Genes are given as human symbols even where the study used another organism, and not in the table's order.

Genes (860): LAMC2, CD83, GDA, AIFM2, BCL2, NIPAL1, ESAM, NMT2, FMNL2, NLRP1, YAP1, SPC24, BCL2A1, RGS16, SYN1, S1PR3, TMPRSS11B, CKAP2L, UBASH3B, L3HYPDH, ESR1, JOSD1, FRAS1, PCNP, CXCL2, PDCD1LG2, RAB27B, NEDD4, PDGFB, KIF23, GFOD1, PRDM5, ZNF185, P2RX5, CYP51A1, IL1RAP, FDPS, SPX, HMGCS1, TEAD4, PLCXD2, SYNGR3, MOB1B, ITGA3, DPF3, RNF223, SLC2A3, B3GALNT1, DKK1, HTR7, RNASE7, AREG, EFEMP1, FGFBP1, VIM, ARL4C, CD274, ETV4, SLC39A14, KCNQ5, TUBB4B, ABCG2, DSC3, PRR11, KCNMA1, BCAT1, CCNA1, TUBB3, MYADM, ADAM19, TM4SF1, CHAC1, UAP1, GNB4, IPPK, MXD1, SHCBP1, PRSS3, ITGB8, ZNF311, FASN, ADAMTS14, GJB4, PSG5, KRT80, LRP8, TRIM16, FGF5, NPR3, ARSJ, FHOD3, HYAL1, ECM1, IL1R2, GTPBP6, KIF18B, FAM228B, ACAD11, SEC14L2, APBA1, FST, FYN, CANT1, AK3, SGTB, TAGLN, C12orf75, KIF4A, IL23A, NFKBIZ, DIAPH3, EIF5A2, ID1, NUDT11, SEPTIN8, PSG8, ICA1L, FMNL1, TRIM36, CPA4, MT1X, TFPI2, MCM6, GAL, QKI, OR2I1, PLAU, LIPG, PRSS22, LTBP2, TP63, LRRC8A, NBEAL2, PTPN14, SNRPE, LRATD2, CYP2S1, TPM1, ELK3, NRIP3, ZNF442, ETV5, PSAT1, SPATS2, TNF, MT1E, STAC, ACAP1, TNFRSF9, HSD17B8, FUT4, PCNX4, MATN3, NTSR1, HBEGF, KIAA0040, KRT86, EML2, BNC1, GJB3, SUSD2, PDLIM2, SLFN5, SLC35F2, SLC9B2, ANO1, MSN, MET, TTYH1, MROH6, LAMC1, FERMT1, KCNG1, LITAF, ALDH3B1, ARHGAP22, LDLRAD2, ACTN1, CAV2, MAP1B, NOCT, NUP35, SRI, GATA3, SQLE, MYO1E, PRDM4, SPRR2E, LHFPL6, DSCAM, NOP2, SNX24, CORO2A, CXCL8, FGF2, S100A14, VKORC1L1, SLC7A1, CLDN16, PLK3, GALNT3, CPA6, IGFN1, JPT1, SPRY4, RGS2, AHNAK2, ULK2, KALRN, ITGA6, ITGB4, ARK2C, EPS8L3, GAB2, RAB3B, ARHGAP29, ARSG, TNNC1, TGFB2, ATP8B2, PLXNA2, PCED1B, BTG3, GCNT2, CXCL1, TMBIM1, RPL22L1, GJC2, CTNNAL1, ARHGEF10, NANOS1, GPR153, DDHD2, CLDN11, LPAR1, MALL, HNF4G, PTAFR, LTBP1, FNDC4, CAP2, COMMD10, FAM169A, KIRREL1, NLN, WWTR1, SLC66A3, RNF215, PDIA4, EGFR, DLL4, NXPE3, PAQR7, SH2D5, TUBA1A, RTN4R, GLS, HOPX, RAPGEF3, MYC, MAPK11, GATA6, SEMA3B, ANKUB1, IL32, RASSF8, UPP1, ADGRG6, GOLGA7B, GINS1, SLC4A3, PPP4R4, FCHO2, EGR1, ZBTB38, C2orf69, GDPD3, FRS3, SHC1, SERPINB13, PSG1, DESI2, PTPN21, CCN1, NRP2, IVL, KRT16, LPAR5, PLEC, CDC42EP1, CYRIA, ZNF699, PAPSS2, PFN2, PTP4A1, NUDT17, CCL20, SKA1, ERFE, CRYBG2, BCAR3, GRK5, DCBLD2, NOS1, PRICKLE1, SPRR1B, SELENON, HPRT1, MKI67, MBD1, AMIGO2, RAD51AP1, CLDN1, DENND6A, MMP1, SLC16A5, DEPDC1B, S100A16, NTNG1, NDC80, ABL2, ADGRF4, TBC1D19, PARVB, SERPINB7, NEK3, KRT5, ZNF74, ODC1, HSF2BP, COL12A1, RNF150, ABI3BP, CDA, E2F7, PNPLA3, NOXO1, CAVIN1, PTGER1, CLIC3, PBX3, SPTB, COX6B2, TPX2, FADS3, ALDH1A3, FMNL3, NAPRT, PEAR1, TNFSF11, NT5DC2, CXCL3, FRMD6, GPX3, C6orf132, TBC1D2, GLUD2, MVD, INSC, SEPTIN5, DSG2, CBARP, CSGALNACT2, JAG1, CEP55, CCDC85B, S100A10, CDCP1, IL1RN, CAV1, ASB1, COXFA4L2, TNFAIP3, KRT81, BCS1L, SDC3, THSD4, CCDC88A, SPRR1A, ALDOC, PADI3, PCBP4, SGPP1, ST6GALNAC2, NOL9, PRDM8, BTBD19, PPL, KRT14, DENND5B, MAP7D3, FLI1, NKX2-8, CDH11, ANGPTL4, IL17C, HK2, UCHL1, GLB1L3, SPRR2A, ADAM8, TTPAL, SOCS3, STX2, SCN9A, SNUPN, MORC4, AOX1, CAMSAP2, CENPP, TNFRSF12A, MYO5A, VGLL3, CDK5R1, PSG6, TRAF1, SH2D3A, TGFB1I1, FIGN, EZR, ULBP1, NDRG4, NABP1, MAB21L4, NXPH4, DAPP1, SPRR2D, AP2B1, RASGEF1A, MGAT4B, MAP4, RSL24D1, PADI2, RAET1L, BCL2L1, NOSTRIN, VAV1, TTLL11, SFN, MCM10, PLA2G3, PCSK6, PROCR, CPS1, MSMO1, PBK, PLS3, RASSF6, CDKN3, GRAMD1A, SFR1, DSEL, DSG3, CNTN3, DNAH14, MAP3K21, PCLO, ITGBL1, GSDME, PCID2, DST, TUBA4A, LACC1, IER3, LDLR, PEA15, ADCY3, CDR2L, PDE10A, CRCT1, NACAD, SLC16A2, FGD1, FLG, KRT6A, PROSER2, KIF7, CFAP251, FBN2, SLC7A5, KCTD12, TMEM97, SLC29A2, IGF2BP2, CDC6, RAB10, BMPR1B, DNAJC6, SDK2, LGALSL, EXOC5, CHAC2, IL33R, STARD4, MAP3K20, ACLY, FOSL1, ATP6V1B1, ENTPD3, C10orf88, LGALS1, SGCB, IDH3A, RND3, CELF2, PMEPA1, EHD2, EREG, PPBP, C1orf116, TPRG1, MIOS, SNCA, B4GALT4, LAD1, MT2A, TACC1, TIMP3, ANXA10, ENC1, TJP1, IL36RN, AASS, KIFC3, IL18, ALDH1L2, KLK9, GADD45A, AMOTL1, PYGL, ATF3, ARHGEF26, TMPRSS11F, FKBP10, CRYBG1, LRRN4, SHANK2, ACO1, SEMA3A, ADAMTS1, PRKG2, SMTN, KIFC1, EPB41L5, C1orf74, DDAH1, STC2, ARL14, MEST, GRAMD2B, LETM2, FGFRL1, MDC1, FSTL3, PRKCQ, ST3GAL4, ETS1, SLC35G2, ALOX15B, WWC1, PSG3, DUSP7, TMC7, MIEF2, DONSON, BICD1, BMAL2, P2RY2, SERPINB5, LAMA3, STK17A, SLC44A2, LMNB2, FUT1, KLF8, PIP5K1B, KRT4, ETHE1, PPP1R15A, NALCN, CCND2, OTOP3, ITGB2, MB21D2, AKAP12, AP1S3, CCN2, SAMD4A, WNT7A, CRTC2, HSD11B2, HSPG2, NAALADL1, AMOTL2, UFSP2, NT5E, TCOF1, ZNF22, ERN1, ULBP2, SACS, HEG1, CTH, TNFRSF25, TMEM154, PHLDA2, IQGAP3, HOMER1, ALOXE3, PSMC3IP, POFUT4, PLPP1, SFXN4, HDGFL3, ZNF215, PLXNC1, PLEKHN1, RUMY4, RDH5, STRN, TAGLN3, LPCAT4, GREB1L, ITGB7, TSLP, DTX3, THBS1, TGM1, COTL1, TOM1L2, OPHN1, PRKCI, PLA2G4D, LIF, OTOP2, CXCL5, MGAM, CLGN, SUCLA2, POLB, EPB41L4A, SPOCK2, SCEL, RAP1GDS1, FERMT2, SPTBN1, C5orf24, HAL, CCDC122, CAVIN3, NSG1, NRCAM, IL17D, TNFRSF6B, GLO1, GLUD1, DTL, EMP3, CEMIP, TPPP, OSBP2, TRIB3, STMN3, DBN1, FLNB, IGF2, ELOVL7, STXBP1, HES2, CHST3, SDSL, FAM216A, PIEZO1, PLCD1, KLF12, USH1G, TUBA1C, CORO1A, MMD, ANXA3, GPR161, RAB32, PAQR5, IL1A, ZBED2, GLIS2, TUBB6, FAHD2B, SLAMF9, EPDR1, AJUBA, AGPS, EPHA2, SLC16A7, LOXL1, RNF222, PLAT, NCS1, PPP2R3A, FADS1, RAD23B, SLC16A6, ERMAP, HSPA4L, LRAT, UNC13D, TBCA, TRAF3IP3, FSD1L, ZFP57, PHACTR2, WNT7B, BPGM, PHLDB2, PVR, TUBE1, NIPAL3, FAM167A, CSRP1, GJA1, GAS6, CENPV, SHC4, SLCO4A1, CLCF1, SFXN1, ADAP1, PHLDA1, PKP1, FANCI, CDH6, CCBE1, IL1B, CWH43, FSIP2, MARVELD1, ANXA11, GPRC5A, ANKRD18B, EXO1, ACTB, PEG10, CDCA7, ELOVL4, EPGN, CAD, LAMB3, P3H2, SNAI2, TUBA1B, ZNF146, HSPB8, VGLL1, MMGT1, AUNIP, PDGFA, EMP1, L3MBTL4, MMP10, FHL1, KISS1, MFAP5, EDEM2, VSTM5, SLC25A32, TNFAIP2, CAMK2A, SERPINB2, MME, MTCL1, EDN1, FSTL1, CORO2B, CDH4, ADAMTSL4, AGPAT1, TEAD1, DKK3, SERPINE1, FGF11, LRRC1, AHNAK, SACK1B, HAP1, FJX1, MCAM, MPRIP, AFAP1, ZFYVE9, VSIR, SLC6A15, ASNS, ZNF282, KLK5, PRMT3, RAD51, SDC2, BHLHE40, DTNA, KRT17, SCML1, CCND1, SLC1A4, AXL, OSBPL6, ANTXR2, SAMD5, RBBP8, COL8A1, BCO2, MYEF2, GAS7, SULT2B1, DLC1, MAP3K9, ELF4, PLK2, SLC25A43, PREP, PHF19, TENT5B, CNIH1, AVPI1, MATN2, C22orf23, IGSF9, PERM1, THBD, ARSI, COL8A2, CTPS1, SRPX, MOCOS, PPARD, ZPLD1, PIM1, KIAA1549L, MICAL1, TBC1D4, TINAGL1, FLII, STAMBPL1, NRG1, FZD7, G0S2, HMGN2, SPEG, SLC22A15, STPG1, SCD, FLNA, FOS, FAM111B, TTC7B, PLEKHG3, TINF2, CREB5, NFKB2, STARD13, MCFD2
Column: NIHMS1724355-supplement-4.xlsx-HBEC_siYT_Down_Genes-ensembl_gene_id
Caption: genes in response to Yap/Taz deletion (2-fold change cutoff, FDR = 0.05) (Figure 4E; **Table S3**)

Genes (27): SERPINB3, BMF, PLEKHH1, GULP1, TLE4, HSD17B14, HBP1, NCF4, EPHX1, DNMT3B, HIC2, DGAT2, SP100, TRIB2, SLC5A5, CD38, IMPA2, MECOM, FKBP7, ACKR3, KSR1, HMOX1, PDK2, RIGI, ETV1, IPCEF1, FBLN5
Column: NIHMS1724355-supplement-6.xlsx-HBEC_Up_genes-Tead_peaks-Upregulated_Genes_in_HBEC_siYapTaz_with_Tead_Binding_at_Promoters
Caption: as positively regulated direct YAP/TAZ-TEAD targets in both mouse and human datasets (Figure 5F; **Table S5**)

Genes (27): FRAT1, SSBP2, LRP4, CASP1, TRIM5, DZIP1, SPDEF, TMTC1, SLC6A6, CAPN9, APOL2, SORL1, ZNF300, THRA, SHF, IDUA, FRMD8, AMN, HIP1R, RAB30, SALL2, KLHL3, EPSTI1, RAB17, B9D2, PLAAT2, SLC37A2
Column: NIHMS1724355-supplement-6.xlsx-HBEC_Up_genes-Tead_peaks-Unnamed_1
Caption: as positively regulated direct YAP/TAZ-TEAD targets in both mouse and human datasets (Figure 5F; **Table S5**)

Genes (26): MPZ, PNRC1, SLC34A2, OSR2, ALDH1A1, S100A12, SLC26A7, TPPP3, IFIT1, SYBU, PBXIP1, S100A4, IFNLR1, TIPE1, DUSP2, ANKRD37, LRATD1, FBXO32, TMT1A, TENM4, SAP30, TMPRSS3, CCDC117, TMEM71, ANK3, AKR1C2
Column: NIHMS1724355-supplement-6.xlsx-HBEC_Up_genes-Tead_peaks-Unnamed_2
Caption: as positively regulated direct YAP/TAZ-TEAD targets in both mouse and human datasets (Figure 5F; **Table S5**)

Genes (24): STING1, CRACR2B, ORMDL3, SMPDL3A, TCN2, ZNF345, VWA1, DENND11, ABCA13, RSPH9, TRNP1, LRRN1, PARP14, SLITRK6, ZNF678, SLC60A1, SPATA24, ANKRD65, KLHDC7A, PPFIA3, EIF4EBP3, PARP10, TMEM45A, KRT15
Column: NIHMS1724355-supplement-6.xlsx-HBEC_Up_genes-Tead_peaks-Unnamed_3
Caption: as positively regulated direct YAP/TAZ-TEAD targets in both mouse and human datasets (Figure 5F; **Table S5**)

Genes (23): HLA-DMA, ZNF181, SULT1A2, SLC22A4, ZNF608, C19orf38, MYL5, LDLRAD1, TGM2, PHETA1, ANKRD35, PLEKHF1, TREX1, WEE1, MUC2, NOD2, HSPA1B, MKRN2OS, ARID5A, CAPN8, C2CD4A, HCAR1, ZNF69
Column: NIHMS1724355-supplement-6.xlsx-HBEC_Up_genes-Tead_peaks-Unnamed_4
Caption: as positively regulated direct YAP/TAZ-TEAD targets in both mouse and human datasets (Figure 5F; **Table S5**)

Genes (24): IRF2BPL, CBLB, STAT1, BCL6, MAPK10, LOX, ATP10B, ZNF33B, COL1A1, SSPN, KAZALD1, ATP7B, ELAPOR1, MAN1C1, LGALS9B, ADH7, MLPH, CLU, RASSF4, OTX1, MXI1, MILR1, BCL9, ESRRG
Column: NIHMS1724355-supplement-6.xlsx-HBEC_Up_genes-Tead_peaks-Unnamed_5
Caption: as positively regulated direct YAP/TAZ-TEAD targets in both mouse and human datasets (Figure 5F; **Table S5**)

Genes (20): DUSP14, CAVIN3, CDH3, JDP2, DEPP1, CDK6, TRIM16, SERPINA3, YAP1, CDC42EP1, SLC34A2, PDPN, AFMID, LYPD6, ARAP2, TENT5B, MBOAT2, FBLN5, RAB32, FSTL3
Column: NIHMS1724355-supplement-6.xlsx-HBEC_Down_genes-Tead_peaks-Downregulated_Genes_in_HBEC_siYapTaz_with_Tead_Binding_at_Promoters; NIHMS1724355-supplement-6.xlsx-mAEC_Down_genes-Tead_peaks-Downregulated_Genes_in_mAEC_YapTaz_knockouts_with_Tead_Binding_at_Promoters
Caption: as positively regulated direct YAP/TAZ-TEAD targets in both mouse and human datasets (Figure 5F; **Table S5**)

Genes (20): ANKRD1, SLC25A30, GAS6, FJX1, FUT1, ALDH3B1, FGF11, ARHGAP8, LGALS9B, EPHX1, MSRB3, MPEG1, WWTR1, RHOBTB3, FGF1, EFEMP1, RNF144B, GPX3, C17orf58, WWC1
Column: NIHMS1724355-supplement-6.xlsx-HBEC_Down_genes-Tead_peaks-Unnamed_1
Caption: as positively regulated direct YAP/TAZ-TEAD targets in both mouse and human datasets (Figure 5F; **Table S5**)

Genes (20): LOXL2, SERPINB2, BCAM, GASK1B, VGLL3, ANKUB1, AGRN, LTBP1, IL1R1, KIFC3, CERCAM, LGALS1, ITGB4, CCDC9B, CCN1, KRT17, LOX, JAG2, MUC2, KRT5
Column: NIHMS1724355-supplement-6.xlsx-HBEC_Down_genes-Tead_peaks-Unnamed_2
Caption: as positively regulated direct YAP/TAZ-TEAD targets in both mouse and human datasets (Figure 5F; **Table S5**)

Genes (20): PTPN14, SLC22A4, SLC7A1, TINAGL1, RRM2, ACER3, ARHGAP23, SPARC, NTN4, FSCN1, CCND1, SLC1A1, VWA1, SPRR3, BNC1, PRKCH, BST1, TGFB2, AXL, CXCL16
Column: NIHMS1724355-supplement-6.xlsx-HBEC_Down_genes-Tead_peaks-Unnamed_3
Caption: as positively regulated direct YAP/TAZ-TEAD targets in both mouse and human datasets (Figure 5F; **Table S5**)

Genes (20): SYDE1, SUSD4, ADAMTSL4, ARHGEF10, SORBS2, SPECC1, NRP1, SYT8, SCEL, MPDZ, FGD3, PAPSS2, SESN2, AJUBA, UGT1A6, PSRC1, ANLN, CAV1, RASSF5, CAVIN2
Column: NIHMS1724355-supplement-6.xlsx-HBEC_Down_genes-Tead_peaks-Unnamed_4
Caption: as positively regulated direct YAP/TAZ-TEAD targets in both mouse and human datasets (Figure 5F; **Table S5**)

Genes (20): PPP2R2B, IL17RE, RHOD, HSPB1, CARD10, PAQR7, MACC1, DCBLD2, GRAMD2A, GRB14, CCN2, ACER2, DBN1, HSPG2, SKA2, PRAG1, SCARA3, IL34, MB21D2, IDH2
Column: NIHMS1724355-supplement-6.xlsx-HBEC_Down_genes-Tead_peaks-Unnamed_5
Caption: as positively regulated direct YAP/TAZ-TEAD targets in both mouse and human datasets (Figure 5F; **Table S5**)

Genes (12): PLOD2, NUF2, RNF39, PITPNM3, WWC2, THBS1, CHAC1, PLAU, WNT7B, TGFB3, AMOTL2, MAB21L4
Column: NIHMS1724355-supplement-6.xlsx-HBEC_Down_genes-Tead_peaks-Unnamed_6
Caption: as positively regulated direct YAP/TAZ-TEAD targets in both mouse and human datasets (Figure 5F; **Table S5**)

Genes (20): ZBTB7C, ETV1, ALDH1A1, PPIF, CTSE, FUT2, ADH7, ETV5, RASSF6, CYP2A13, DUSP4, PTPRU, KCTD12, GALNT6, RBM24, SLC60A1, SLC16A11, CA5B, LIPH, FSTL4
Column: NIHMS1724355-supplement-6.xlsx-mAEC_Up_genes-Tead_peaks-Upregulated_Genes_in_mAEC_YapTaz_knockouts_with_Tead_Binding_at_Promoters
Caption: as positively regulated direct YAP/TAZ-TEAD targets in both mouse and human datasets (Figure 5F; **Table S5**)

Genes (20): GRHL3, ST8SIA6, TPPP3, S100A13, KLK10, IFIT1, TECPR1, IGDCC4, GUSB, TRPM4, CFB, PADI1, TMEM200B, PPP1R14D, KCNJ16, ELAPOR1, TMPRSS4, RPS13, SPDEF, SLC37A1
Column: NIHMS1724355-supplement-6.xlsx-mAEC_Up_genes-Tead_peaks-Unnamed_1
Caption: as positively regulated direct YAP/TAZ-TEAD targets in both mouse and human datasets (Figure 5F; **Table S5**)

Genes (18): PLA2G7, ATP2C2, MICAL2, MAP3K13, HIF3A, KIAA0513, LY6G6C, SEC11C, VIPR1, SLITRK6, TNF, RAB17, RAPH1, NRP2, SCGB3A1, DGAT2, CD38, MLPH
Column: NIHMS1724355-supplement-6.xlsx-mAEC_Up_genes-Tead_peaks-Unnamed_2
Caption: as positively regulated direct YAP/TAZ-TEAD targets in both mouse and human datasets (Figure 5F; **Table S5**)

Genes (20): PAQR7, FGF11, ALDH3B1, FGF1, DBN1, GRAMD2A, EPHX1, EFEMP1, IL34, PRAG1, DCBLD2, IL17RE, CCN2, WWC1, FUT1, RHOBTB3, FJX1, MPEG1, MB21D2, ARHGAP8
Column: NIHMS1724355-supplement-6.xlsx-mAEC_Down_genes-Tead_peaks-Unnamed_1
Caption: as positively regulated direct YAP/TAZ-TEAD targets in both mouse and human datasets (Figure 5F; **Table S5**)

Genes (20): RHOD, HSPG2, C17orf58, MSRB3, CARD10, WWTR1, ANKRD1, HSPB1, SKA2, ACER2, GRB14, LGALS9B, IDH2, GAS6, MACC1, RNF144B, IL1R1, CCN1, GPX3, SLC25A30
Column: NIHMS1724355-supplement-6.xlsx-mAEC_Down_genes-Tead_peaks-Unnamed_2
Caption: as positively regulated direct YAP/TAZ-TEAD targets in both mouse and human datasets (Figure 5F; **Table S5**)

Genes (20): KRT17, AGRN, LOXL2, KIFC3, ITGB4, GASK1B, AMOTL2, ANKUB1, CCDC9B, SCARA3, BCAM, JAG2, CERCAM, SERPINB2, KRT5, MUC2, VGLL3, LOX, LTBP1, LGALS1
Column: NIHMS1724355-supplement-6.xlsx-mAEC_Down_genes-Tead_peaks-Unnamed_3
Caption: as positively regulated direct YAP/TAZ-TEAD targets in both mouse and human datasets (Figure 5F; **Table S5**)

Genes (20): AXL, ADAMTSL4, PLOD2, PTPN14, ANLN, CXCL16, BNC1, PLAU, VWA1, UGT1A6, RRM2, NTN4, SUSD4, ACER3, PPP2R2B, CCND1, PRKCH, ARHGAP23, TINAGL1, SLC1A1
Column: NIHMS1724355-supplement-6.xlsx-mAEC_Down_genes-Tead_peaks-Unnamed_4
Caption: as positively regulated direct YAP/TAZ-TEAD targets in both mouse and human datasets (Figure 5F; **Table S5**)

Genes (20): RNF39, SLC22A4, CHAC1, WWC2, RASSF5, SPRR3, SORBS2, SESN2, MAB21L4, THBS1, WNT7B, SPARC, TGFB2, FSCN1, BST1, NUF2, SLC7A1, CAVIN2, TGFB3, PITPNM3
Column: NIHMS1724355-supplement-6.xlsx-mAEC_Down_genes-Tead_peaks-Unnamed_5
Caption: as positively regulated direct YAP/TAZ-TEAD targets in both mouse and human datasets (Figure 5F; **Table S5**)

Genes (12): SCEL, CAV1, PAPSS2, MPDZ, FGD3, SYDE1, PSRC1, SYT8, ARHGEF10, SPECC1, AJUBA, NRP1
Column: NIHMS1724355-supplement-6.xlsx-mAEC_Down_genes-Tead_peaks-Unnamed_6
Caption: as positively regulated direct YAP/TAZ-TEAD targets in both mouse and human datasets (Figure 5F; **Table S5**)

Paper: PMC8346236 (part 2 of 2)
